Source: Rummagene, which extracts columns of genes from supplementary tables. Genes are given as human symbols even where the study used another organism, and not in the table's order.

Genes (12): ALCAM, CDH5, CTSD, IGF1, IGF2, IGFBP2, MB, MMP2, MMP9, MST1, SELL, VCAM1
Column: v1.xml-Table_2-Gene_symbol

Genes (34): AHSG, ALCAM, APOH, B2M, C9, CD44, CRP, ENO1, FGB, FGG, FN1, HRG, HSPA5, ITIH1, ITIH2, ITIH3, KLKB1, KNG1, MASP1, MASP2, MBL2, PLG, PON1, RBP4, S100A9, SERPINA2, SERPINA3, SERPINC1, SERPING1, SPARC, TREML1, TTR, VCAM1, VWF
Column: v1.xml-Table_3-Gene_symbol

Genes (45): AFM, ALDOA, ANGPTL3, AOC3, APOA4, APOB, BCHE, CA1, CA2, CAP1, CARD11, CDH5, CFH, CFHR2, CHL1, CLEC3B, COL18A1, DBH, FBLN1, FETUB, GAPDH, GLUD1, GPLD1, GPX3, GSN, HGFAC, IGF2, IGFALS, KRT10, LCAT, LDHAL6A, LRG1, MYO9B, NCAM1, PGD, PPBP, PPIA, QSOX1, RNASE1, SELENOP, SERPINF2, SFN, SIGLEC14, TAGLN3, YWHAG
Column: v1.xml-Table_4-Gene_symbol

Paper: PMC2945297
